Paper: PMC4358403 (part 1 of 2)
Gene lists read by software from the paper's tables and supplementary files (Rummagene). Names were converted to human gene symbols, whatever the organism studied; row order is not kept.

Column: supp_29.5.501_Supp_TableS2.xlsx-Table_S2A-Unnamed_1
Caption: Supplemental Material
Genes (1173): AASDHPPT, ABCB1, ABCD3, ABCF2, ACADM, ACAT1, ACBD5, ACLY, ACSL3, ACTB, ACTR2, ACTR3, ADD3, ADGRL2, ADH5, ADNP, ADNP2, ADPRM, ADSS2, AFDN, AFF4, AGFG1, AHNAK, AIFM1, AIMP1, AKAP11, AKT1, ANAPC1, ANAPC13, ANGEL2, ANK2, ANKIB1, ANKRA2, ANP32B, ANP32E, ANXA5, AP1S1, AP1S2, AP2B1, AP3M1, AP5M1, APLP2, APOO, ARF1, ARF4, ARF5, ARGLU1, ARHGAP36, ARID4B, ARL2BP, ARL5B, ARL8B, ARLN, ARMCX2, ARPC2, ARPC4, ARPC5, ARPC5L, ASH2L, ASNSD1, ASPM, ATAD1, ATE1, ATP1B1, ATP2A2, ATP2B1, ATP5F1A, ATP5F1C, ATP5ME, ATP5MF, ATP5MG, ATP5MJ, ATP5MK, ATP5PD, ATP5PF, ATP6AP2, ATP6V1C1, ATP6V1F, ATP6V1H, ATP7A, ATRX, ATXN10, ATXN2, AZIN1, BAG4, BARD1, BAZ1A, BBS10, BCAP31, BCAS2, BCOR, BDH2, BET1, BEX1, BEX3, BEX4, BFAR, BIRC6, BLZF1, BMP7, BNIP2, BSG, BTBD1, BTF3, BUB1B, C10orf88, C11orf96, C18orf32, C7, CACUL1, CACYBP, CALM1, CALM2, CAMTA1, CAND1, CAPRIN2, CAPZA1, CBX3, CBX5, CCAR1, CCAR2, CCDC88A, CCDC90B, CCNB1, CCND1, CCNDBP1, CCNG1, CCNI, CCNT1, CCNY, CCT4, CCT5, CCT6A, CCT7, CCT8, CD164, CDC42, CDC42BPB, CDC50A, CDC73, CDH2, CDK1, CDK6, CEBPZ, CENPF, CENPH, CENPL, CEP170, CEP57, CFL2, CGGBP1, CHCHD1, CHD1L, CHD6, CHIC2, CHML, CHMP5, CHRAC1, CIPC, CIRBP, CISD1, CISD2, CKAP2, CKAP5, CKS2, CLASP1, CLIC1, CLK3, CLNS1A, CLPTM1, CLTC, CMTM6, CNIH1, CNN3, COG2, COG3, COG6, COMMD6, COMMD7, COPA, COPB1, COPB2, COPS2, COPS3, COPS5, COPS8, COPS9, CORO1C, COX20, COX5A, COX5B, COX7A2, COX7A2L, COX7B, COX7C, COXFA4, CPSF2, CRCP, CRIPT, CRYZ, CSDE1, CSE1L, CSGALNACT2, CSNK1A1, CSNK2A1, CSTPP1, CTC1, CTNNA1, CTNNB1, CTSB, CUL2, CUL4A, CYB5B, CYC1, CYRIB, DAD1, DARS1, DAZAP2, DBT, DCAF13, DCAF7, DCLRE1A, DCTN2, DCTN4, DCTN6, DDAH1, DDX1, DDX21, DDX5, DDX56, DDX6, DECR1, DENND5B, DGUOK, DHX15, DHX32, DHX40, DHX9, DKK1, DLAT, DLD, DLGAP5, DLST, DNAAF2, DNAJA2, DNAJB11, DNAJB6, DNAJC7, DNM1L, DOCK7, DPM1, DPY30, DPYSL2, DPYSL3, DROSHA, DSCC1, DSTN, DTL, DUS4L, DUT, DYM, DYNC1H1, DYNC1LI1, DYNLL1, DYNLL2, DYNLRB1, DYNLT1, E2F3, EDEM3, EEF1A1, EEF2, EFNB2, EID2, EIF1, EIF1AX, EIF2A, EIF2B1, EIF2S1, EIF2S3, EIF3A, EIF3B, EIF3E, EIF4A1, EIF4A2, EIF4G1, EIF4G3, EIF4H, EIF5, EIF5A, EIF5B, ELAVL4, ELF1, ELMOD2, ELOC, ELOVL5, ELP2, EMC6, EML4, ENO1, ENTR1, ENY2, EPB41, ERI1, ERO1A, ESRRG, ETF1, ETFA, FAF2, FAM204A, FANCF, FANCL, FASTKD2, FASTKD5, FBXL3, FBXO11, FBXO28, FBXO34, FBXO38, FBXO7, FBXO8, FCF1, FDFT1, FEM1C, FERMT2, FH, FIGNL1, FIP1L1, FKBP3, FNBP1L, FNDC3B, FNTA, FRMD6, FSCN1, FUBP1, G2E3, G3BP2, GABARAP, GAREM1, GART, GATA2, GATA3, GATAD1, GCH1, GDI1, GDI2, GEMIN6, GFPT1, GGPS1, GHITM, GID8, GLO1, GLRX, GLRX3, GLS, GNA13, GNAI1, GNAI3, GNAQ, GNAS, GNB1, GNG11, GNG12, GNG2, GNL3, GNPAT, GPR22, GPX1, GRSF1, GSPT1, GSTA4, GSTO1, GTF2A2, GTPBP4, GULP1, H2AC13, H2AC8, H2BC9, H3-3B, H4C3, HADHB, HAND2, HAPSTR1, HAT1, HAX1, HBP1, HDAC2, HDIP1, HDLBP, HEATR1, HELLS, HERC1, HERPUD1, HERPUD2, HIBCH, HIF1A, HINT1, HIP1R, HLCS, HLTF, HNRNPA2B1, HNRNPAB, HNRNPC, HNRNPD, HNRNPH1, HNRNPH2, HNRNPH3, HNRNPK, HNRNPLL, HNRNPR, HNRNPU, HOOK3, HP1BP3, HSBP1, HSCB, HSD17B12, HSP90AA1, HSP90AB1, HSPA4, HSPA8, HSPB1, HSPD1, HSPE1, HSPH1, HUS1, HUWE1, IAH1, IARS1, IARS2, ID3, IFTAP, IGF2BP3, IGFBP3, ILF2, IMPA1, INTS7, IP6K2, IPO11, IPO5, IPO7, IPO9, IQCB1, IQGAP1, IREB2, ISOC1, ITGB1, ITM2A, ITM2B, IVNS1ABP, JMJD6, JPT1, KARS1, KAT6B, KBTBD2, KCMF1, KCTD3, KCTD9, KDELR1, KDM1A, KDM5A, KIAA1143, KIAA1586, KIDINS220, KIF21A, KIF2A, KIF5C, KIFAP3, KLHL13, KLHL24, KLHL7, KLHL9, KNSTRN, KPNA1, KPNA2, KPNA4, KPNB1, KRAS, KRIT1, KTN1, LANCL1, LAPTM4A, LAPTM4B, LARS1, LDB1, LDHA, LDHB, LEPROT, LEPROTL1, LGR5, LIMA1, LIMCH1, LITAF, LMBR1, LONP2, LRPPRC, LRRC58, LRRC8C, LSM5, LUC7L2, LYPLAL1, MAB21L1, MACIR, MACROH2A1, MAN1A2, MAOA, MAP1B, MAP1LC3B, MAP3K1, MAPK6, MAPRE1, MARCKSL1, MAT2A, MATR3, MCM4, MCMBP, MCTS1, MDK, MDM2, ME2, MED12, MED4, MED7, MEIS2, METAP1, METTL5, MFF, MFN1, MGA, MGST3, MICOS10, MICU2, MIF, MIOS, MIS12, MIX23, MKLN1, MLLT11, MMADHC, MMP2, MND1, MOB4, MORF4L1, MORF4L2, MPC2, MPDZ, MPV17, MRPL13, MRPL22, MRPL3, MRPL37, MRPL42, MRPL44, MRPL50, MRPL51, MRPS22, MRPS27, MRPS30, MRPS35, MSANTD2, MSH6, MSI2, MSRB2, MTA2, MTCH2, MTDH, MTERF1, MTIF3, MTMR2, MTMR9, MTPN, MTREX, MTX2, MYH10, MYL12A, MYLIP, MYO1B, N4BP2L2, NAA15, NAA35, NACA, NAE1, NAP1L1, NBAS, NBEA, NCAM1, NCAPG2, NCBP1, NCKAP1, NCOA3, NCOA4, NCOA7, NDFIP1, NDUFA12, NDUFA8, NDUFAB1, NDUFAF1, NDUFAF4, NDUFB2, NDUFB3, NDUFB5, NDUFB6, NDUFC1, NDUFS5, NDUFV2, NDUFV3, NEDD1, NFATC3, NFE2L2, NFXL1, NIPSNAP1, NIPSNAP3A, NIT2, NNT, NOAZFP, NOL11, NONO, NOTCH3, NPM1, NR1D2, NRAS, NRCAM, NSD3, NSMCE4A, NTRK2, NUCLEOLIN, NUDCD1, NUDT21, NUDT3, NUFIP2, NUP155, NUP50, NUP88, OCIAD1, OCIAD2, OGDH, OPA1, ORC4, OSBPL3, OSER1, OSTC, OTUD6B, PAAF1, PABPC1, PAFAH1B1, PAICS, PAIP2, PAK2, PALS1, PAPOLA, PARK7, PARP1, PCBP1, PCBP2, PCDH18, PCM1, PCMT1, PCNA, PDCD10, PDCD4, PDE4B, PDE6D, PDIA3, PDIA6, PDIK1L, PDLIM5, PDPK1, PDS5B, PELI1, PEX13, PFDN4, PFDN6, PFKM, PFN1, PFN2, PGK1, PHB1, PHB2, PHIP, PHKB, PHOX2A, PHYH, PHYHIPL, PICALM, PIK3C3, PIP5K1A, PITPNB, PJA2, PKIA, PKN2, PLCXD3, PLK2, PLS3, PMPCA, PMPCB, PNISR, PNPLA4, PNPLA8, PNPT1, PNRC1, POGLUT3, POLR1B, POLR1D, POLR2B, POLR2D, POLR2H, POMP, POPDC1, POPDC3, PPIA, PPID, PPM1B, PPM1D, PPM1G, PPP1CB, PPP1CC, PPP1R14B, PPP1R7, PPP1R9A, PPP2CA, PPP2R2A, PPP2R5C, PPP2R5D, PPP2R5E, PPP3R1, PPP6C, PRAME, PRC1, PRDX1, PRDX3, PRDX5, PRDX6, PRELID3B, PREPL, PRKAA1, PRKACA, PRKAR1A, PRKDC, PRKRA, PRRC2B, PSAP, PSEN1, PSIP1, PSMA3, PSMA4, PSMA7, PSMB1, PSMB4, PSMC5, PSMC6, PSMD12, PSMD14, PSMD4, PSMD6, PSME1, PSME3, PTGER2, PTGES3, PTN, PTPN12, PTTG1, PUM2, PWP1, QDPR, RAB10, RAB11A, RAB14, RAB1A, RAB2A, RAB39A, RAB3GAP1, RAB3GAP2, RAB5A, RAB6A, RABGAP1, RABGGTB, RAC1, RACK1, RAD21, RAD50, RAD54B, RALGAPB, RANBP2, RANBP9, RAP1A, RAP1GDS1, RARB, RASSF3, RB1CC1, RBBP7, RBFOX2, RBM17, RBM33, RBM39, RBP1, RCL1, RCN2, RER1, RET, REV3L, REXO2, RGS2, RGS5, RHEB, RIOK3, RLIM, RNF111, RNF115, RNF122, RNF170, RNF19A, RNMT, RO60, RP2, RPA3, RPL11, RPL22L1, RPL23, RPL30, RPL32, RPL34, RPL35A, RPL37, RPL38, RPL4, RPL5, RPL6, RPL8, RPP30, RPRD1B, RPS12, RPS13, RPS21, RPS23, RPS24, RPS25, RPS27A, RPS27L, RPS3, RPS6, RPS6KA3, RPS8, RRM2B, RRN3, RSBN1, RSF1, RTF1, RTN4, RTRAF, RUFY1, RUFY3, RUVBL1, S100A11, SACM1L, SAE1, SAP18, SAP30, SAR1A, SARAF, SC5D, SCAF11, SCOC, SCP2, SCRN1, SCYL2, SDCBP, SDHAF3, SDHB, SDHC, SEC23IP, SEC24B, SEC61A1, SEC61B, SEC61G, SEC62, SECISBP2, SEMA3C, SERINC1, SESN1, SESN3, SET, SF3B1, SF3B4, SFPQ, SFT2D1, SFT2D2, SFXN1, SGPL1, SH3BGRL2, SH3GLB1, SHC1, SHOC2, SIAH1, SIK2, SIN3A, SIPA1L1, SIRAL1, SKIC3, SKP2, SLC11A2, SLC25A13, SLC26A2, SLC30A9, SLC35B4, SLC35G2, SLC38A2, SLIRP, SMAD2, SMAD9, SMARCA5, SMARCAD1, SMARCC1, SMARCD2, SMC4, SNRPB2, SNRPE, SNX14, SNX3, SNX4, SNX6, SON, SOS1, SOX11, SOX4, SPAG9, SPC25, SPCS1, SPG21, SPIN1, SPRY1, SPTBN1, SQLE, SRI, SRP72, SRP9, SRRM2, SRSF5, SRSF7, SSB, SSBP1, STAC, STAG2, STARD4, STAU1, STAU2, STK39, STMN1, STMN2, STRAP, STRN3, STRN4, STX10, STX6, STYX, SUB1, SUMO1, SUMO2, SUN1, SUPT16H, SYAP1, SYNPO2, SYT1, SYT4, TAB2, TACO1, TAF13, TAF1B, TAF9, TANC2, TANK, TARS1, TAX1BP1, TBC1D19, TBC1D5, TBCE, TBL1XR1, TBPL1, TBX3, TCEAL4, TCF12, TCF4, TCP1, TEFM, TENT4B, TERF2IP, TEX10, TFAP2B, TFB1M, TFDP2, TFG, TFPI2, TGS1, THADA, THOC2, THRAP3, THUMPD3, TIMM17A, TIMM21, TIMM23, TIMM44, TIMMDC1, TIPRL, TJP1, TM9SF4, TMBIM6, TMEM106C, TMEM123, TMEM165, TMEM167A, TMEM181, TMEM229A, TMEM33, TMEM50A, TMEM69, TMPO, TMSB10, TNPO3, TOB1, TOM1L1, TOMM70, TOP2A, TOR1AIP2, TP53BP1, TPD52, TPM4, TPP2, TPR, TPST1, TRA2B, TRAPPC13, TRAPPC6B, TRDMT1, TRIM13, TRIM24, TRIM33, TRIM36, TRIP12, TRMT1L, TRPC4AP, TSEN15, TSG101, TSLIG2, TSNAX, TSPYL5, TTC1, TTC8, TTL, TTLL5, TUBA1A, TUBB, TUFM, TULP3, TUSC3, TUT4, TXN, TXNIP, TXNL1, UBA1, UBA2, UBA5, UBA6, UBC, UBE2B, UBE2D2, UBE2D3, UBE2E2, UBE2E3, UBE2G1, UBE2H, UBE2I, UBE2K, UBE2M, UBE2N, UBE2NL, UBE2T, UBE2V2, UBE3A, UBL7, UBLCP1, UBQLN1, UBQLN2, UBR4, UBXN2A, UBXN4, UCHL1, UCHL3, UCHL5, UFD1, UFL1, UGDH, UGP2, UMPS, UNC119, UNC5B, UNG, UNK, UQCRB, UQCRFS1, UQCRQ, USO1, USP14, USP15, USP32, USP7, USP9X, UTP18, VAPB, VCAN, VCL, VCP, VDAC3, VGF, VIM, VKORC1L1, VPS26A, VPS29, VPS35, VPS4B, WAC, WASF1, WASHC4, WASHC5, WASL, WBP4, WDR11, WDR12, WDR26, WDR35, WDR43, WDR48, WDR77, WTAP, XPOT, XPR1, XRCC5, XRCC6, XRN2, YBX1, YIPF4, YIPF5, YME1L1, YTHDF2, YWHAB, YWHAE, YWHAG, YWHAQ, YWHAZ, ZBTB10, ZBTB33, ZBTB5, ZC3H11A, ZC3H15, ZC3H7A, ZC3HAV1, ZC3HAV1L, ZC3HC1, ZCCHC17, ZDHHC17, ZFAND6, ZFYVE16, ZMYM1, ZMYM2, ZNF121, ZNF207, ZNF480, ZNF528, ZNF562, ZNF595, ZNF639, ZNF669, ZNF711, ZNF786, ZPR1, ZRANB2, ZYG11B

Column: supp_29.5.501_Supp_TableS2.xlsx-Table_S2A-Unnamed_2
Caption: Supplemental Material
Genes (1172): AASDHPPT, ABCB1, ABCD3, ABCF2, ACADM, ACAT1, ACBD5, ACLY, ACSL3, ACTB, ACTR2, ACTR3, ADD3, ADGRL2, ADH5, ADNP, ADNP2, ADPRM, ADSS2, AFDN, AFF4, AGFG1, AHNAK, AIFM1, AIMP1, AK6, AKAP11, AKT1, ANAPC1, ANAPC13, ANGEL2, ANK2, ANKIB1, ANKRA2, ANP32B, ANP32E, ANXA5, AP1S1, AP1S2, AP2B1, AP3M1, AP5M1, APLP2, APOO, ARF1, ARF4, ARF5, ARGLU1, ARHGAP36, ARID4B, ARL2BP, ARL5B, ARL8B, ARLN, ARMCX2, ARPC2, ARPC4, ARPC5, ARPC5L, ASH2L, ASNSD1, ASPM, ATAD1, ATE1, ATP1B1, ATP2A2, ATP2B1, ATP5F1A, ATP5F1C, ATP5ME, ATP5MF, ATP5MG, ATP5MJ, ATP5MK, ATP5PD, ATP5PF, ATP6AP2, ATP6V1C1, ATP6V1F, ATP6V1H, ATP7A, ATRX, ATXN10, ATXN2, AZIN1, BAG4, BARD1, BAZ1A, BBS10, BCAP31, BCAS2, BCOR, BDH2, BET1, BEX1, BEX3, BEX4, BFAR, BIRC6, BLZF1, BMP7, BNIP2, BSG, BTBD1, BTF3, BUB1B, C10orf88, C11orf96, C18orf32, C7, CACUL1, CACYBP, CALM1, CALM2, CAMTA1, CAND1, CAPRIN2, CAPZA1, CBX3, CBX5, CCAR1, CCAR2, CCDC88A, CCDC90B, CCNB1, CCND1, CCNDBP1, CCNG1, CCNI, CCNT1, CCNY, CCT4, CCT5, CCT6A, CCT7, CCT8, CD164, CDC42, CDC42BPB, CDC50A, CDC73, CDH2, CDK1, CDK6, CEBPZ, CEBPZOS, CENPF, CENPH, CENPL, CEP170, CEP57, CFL2, CGGBP1, CHCHD1, CHD1L, CHD6, CHIC2, CHML, CHMP5, CHRAC1, CIPC, CIRBP, CISD1, CISD2, CKAP2, CKAP5, CKS2, CLASP1, CLIC1, CLK3, CLNS1A, CLPTM1, CLTC, CMTM6, CNIH1, CNN3, COG2, COG3, COG6, COMMD6, COMMD7, COPA, COPB1, COPB2, COPS2, COPS3, COPS5, COPS8, COPS9, CORO1C, COX20, COX5A, COX5B, COX7A2, COX7A2L, COX7B, COX7C, COXFA4, CPSF2, CRCP, CRIPT, CRYZ, CSDE1, CSE1L, CSGALNACT2, CSNK1A1, CSNK2A1, CSTPP1, CTC1, CTNNA1, CTNNB1, CTSB, CUL2, CUL4A, CYB5B, CYC1, CYRIB, DAD1, DARS1, DAZAP2, DBT, DCAF13, DCAF7, DCLRE1A, DCTN2, DCTN4, DCTN6, DDAH1, DDX1, DDX21, DDX5, DDX56, DDX6, DECR1, DENND5B, DGUOK, DHX15, DHX32, DHX40, DHX9, DKK1, DLAT, DLD, DLGAP5, DLST, DNAAF2, DNAJA2, DNAJB11, DNAJB6, DNAJC7, DNM1L, DOCK7, DPM1, DPY30, DPYSL2, DPYSL3, DROSHA, DSCC1, DSTN, DTL, DUS4L, DUT, DYM, DYNC1H1, DYNC1LI1, DYNLL1, DYNLRB1, DYNLT1, E2F3, EDEM3, EEF1A1, EEF2, EFNB2, EID2, EIF1, EIF1AX, EIF2A, EIF2B1, EIF2S1, EIF2S3, EIF3A, EIF3B, EIF3E, EIF4A1, EIF4A2, EIF4G1, EIF4G3, EIF4H, EIF5, EIF5A, EIF5B, ELAVL4, ELF1, ELMOD2, ELOC, ELOVL5, ELP2, EMC6, EML4, ENO1, ENTR1, ENY2, EPB41, ERI1, ERO1A, ESRRG, ETF1, ETFA, FAF2, FAM204A, FANCF, FANCL, FASTKD2, FASTKD5, FBXL3, FBXO11, FBXO28, FBXO34, FBXO38, FBXO7, FBXO8, FCF1, FDFT1, FEM1C, FERMT2, FH, FIGNL1, FIP1L1, FKBP3, FNBP1L, FNDC3B, FNTA, FRMD6, FSCN1, FUBP1, G2E3, G3BP2, GABARAP, GAREM1, GARS1, GART, GATA2, GATA3, GATAD1, GCH1, GDI1, GDI2, GEMIN6, GFPT1, GGPS1, GHITM, GID8, GLO1, GLRX, GLRX3, GLS, GNA13, GNAI1, GNAI3, GNAQ, GNAS, GNB1, GNG11, GNG12, GNG2, GNL3, GNPAT, GPR22, GPX1, GRSF1, GSPT1, GSTA4, GSTO1, GTF2A2, GTPBP4, GULP1, H2AC13, H3-3B, H4C3, HADHB, HAND2, HAPSTR1, HAT1, HAX1, HBP1, HDAC2, HDGFL3, HDIP1, HDLBP, HEATR1, HELLS, HERC1, HERPUD1, HERPUD2, HIBCH, HIF1A, HINT1, HIP1R, HLCS, HLTF, HNRNPA2B1, HNRNPAB, HNRNPC, HNRNPD, HNRNPH1, HNRNPH2, HNRNPH3, HNRNPK, HNRNPLL, HNRNPR, HNRNPU, HOOK3, HP1BP3, HSBP1, HSCB, HSD17B12, HSP90AA1, HSP90AB1, HSPA4, HSPA8, HSPB1, HSPD1, HSPE1, HSPH1, HUS1, HUWE1, IAH1, IARS1, IARS2, ID3, IFTAP, IGF2BP3, IGFBP3, ILF2, IMPA1, INTS7, IP6K2, IPO11, IPO5, IPO7, IPO9, IQCB1, IQGAP1, IREB2, ISOC1, ITGB1, ITM2A, ITM2B, IVNS1ABP, JMJD6, JPT1, KARS1, KAT6B, KBTBD2, KCMF1, KCTD3, KCTD9, KDELR1, KDM1A, KDM5A, KIAA1143, KIAA1586, KIDINS220, KIF21A, KIF2A, KIF5C, KIFAP3, KLHL13, KLHL24, KLHL7, KLHL9, KNSTRN, KPNA1, KPNA2, KPNA4, KPNB1, KRAS, KRIT1, KTN1, LANCL1, LAPTM4A, LAPTM4B, LARS1, LDB1, LDHA, LDHB, LEPROT, LEPROTL1, LGR5, LIMA1, LIMCH1, LITAF, LMBR1, LONP2, LRPPRC, LRRC58, LRRC8C, LSM5, LUC7L2, LYPLAL1, MAB21L1, MACIR, MACROH2A1, MAN1A2, MAOA, MAP1B, MAP1LC3B, MAP3K1, MAPK6, MAPRE1, MARCHF11, MARCHF7, MARCKSL1, MARS1, MAT2A, MATR3, MCM4, MCMBP, MCTS1, MDK, MDM2, ME2, MED12, MED4, MED7, MEIS2, METAP1, METTL5, MFF, MFN1, MGA, MGST3, MICOS10, MICU2, MIF, MIOS, MIS12, MIX23, MKLN1, MLLT11, MMADHC, MMP2, MND1, MOB4, MORF4L1, MORF4L2, MPC2, MPDZ, MPV17, MRPL13, MRPL22, MRPL3, MRPL37, MRPL42, MRPL44, MRPL50, MRPL51, MRPS22, MRPS27, MRPS30, MRPS35, MSANTD2, MSH6, MSI2, MSRB2, MTA2, MTCH2, MTDH, MTERF1, MTIF3, MTMR2, MTMR9, MTPN, MTREX, MTX2, MYH10, MYL12A, MYLIP, MYO1B, N4BP2L2, NAA15, NAA35, NACA, NAE1, NAP1L1, NBAS, NBEA, NCAM1, NCAPG2, NCBP1, NCKAP1, NCOA3, NCOA7, NDFIP1, NDUFA12, NDUFA8, NDUFAB1, NDUFAF1, NDUFAF4, NDUFB2, NDUFB3, NDUFB5, NDUFB6, NDUFC1, NDUFS5, NDUFV2, NDUFV3, NEDD1, NFATC3, NFE2L2, NFXL1, NIPSNAP1, NIPSNAP3A, NIT2, NNT, NOAZFP, NOL11, NONO, NOTCH3, NPM1, NR1D2, NRAS, NRCAM, NSD3, NSMCE4A, NTRK2, NUCLEOLIN, NUDCD1, NUDT21, NUFIP2, NUP155, NUP50, NUP88, OCIAD1, OCIAD2, OGDH, OPA1, ORC4, OSBPL3, OSER1, OSTC, OTUD6B, PAAF1, PABPC1, PAFAH1B1, PAICS, PAIP2, PAK2, PALS1, PAPOLA, PARK7, PARP1, PCBP1, PCBP2, PCDH18, PCM1, PCMT1, PCNA, PDCD10, PDCD4, PDE4B, PDE6D, PDIA3, PDIA6, PDIK1L, PDLIM5, PDPK1, PDS5B, PELI1, PEX13, PFDN4, PFDN6, PFKM, PFN1, PFN2, PGK1, PHB1, PHB2, PHIP, PHKB, PHOX2A, PHYH, PHYHIPL, PICALM, PIK3C3, PIP5K1A, PITPNB, PJA2, PKIA, PKN2, PLCXD3, PLK2, PLS3, PMPCA, PMPCB, PNISR, PNPLA4, PNPLA8, PNPT1, PNRC1, POGLUT3, POLR1B, POLR1D, POLR2B, POLR2D, POLR2H, POMP, POPDC1, POPDC3, PPIA, PPID, PPM1B, PPM1D, PPM1G, PPP1CB, PPP1CC, PPP1R14B, PPP1R7, PPP1R9A, PPP2CA, PPP2R2A, PPP2R5C, PPP2R5D, PPP2R5E, PPP3R1, PPP6C, PRAME, PRC1, PRDX1, PRDX3, PRDX5, PRDX6, PRELID3B, PREPL, PRKAA1, PRKACA, PRKAR1A, PRKDC, PRKRA, PSAP, PSEN1, PSIP1, PSMA3, PSMA4, PSMA7, PSMB1, PSMB4, PSMC5, PSMC6, PSMD12, PSMD14, PSMD4, PSMD6, PSME1, PSME3, PTGER2, PTGES3, PTN, PTPN12, PTTG1, PUM2, PWP1, QDPR, RAB10, RAB11A, RAB14, RAB1A, RAB2A, RAB39A, RAB3GAP1, RAB3GAP2, RAB5A, RAB6A, RABGAP1, RABGGTB, RAC1, RACK1, RAD21, RAD50, RAD54B, RALGAPB, RANBP2, RANBP9, RAP1A, RAP1GDS1, RARB, RASSF3, RB1CC1, RBBP7, RBFOX2, RBM17, RBM33, RBM39, RBP1, RCL1, RCN2, RER1, RET, REV3L, REXO2, RGS2, RGS5, RHEB, RIOK3, RLIM, RNF111, RNF122, RNF170, RNF19A, RNMT, RO60, RP2, RPA3, RPL11, RPL22L1, RPL23, RPL30, RPL32, RPL34, RPL35A, RPL37, RPL38, RPL4, RPL5, RPL6, RPL8, RPP30, RPRD1B, RPS12, RPS13, RPS21, RPS23, RPS24, RPS25, RPS27A, RPS27L, RPS3, RPS6, RPS6KA3, RPS8, RRM2B, RRN3, RSBN1, RSF1, RTF1, RTN4, RTRAF, RUFY1, RUFY3, RUVBL1, S100A11, SACM1L, SAE1, SAP18, SAP30, SAR1A, SARAF, SC5D, SCAF11, SCOC, SCP2, SCRN1, SCYL2, SDCBP, SDHAF3, SDHB, SDHC, SEC23IP, SEC24B, SEC61A1, SEC61B, SEC61G, SEC62, SECISBP2, SELENOF, SEMA3C, SEPTIN11, SEPTIN7, SERINC1, SESN1, SESN3, SET, SF3B1, SF3B4, SF3B6, SFPQ, SFT2D1, SFT2D2, SFXN1, SGPL1, SH3BGRL2, SH3GLB1, SHC1, SHOC2, SIAH1, SIK2, SIN3A, SIPA1L1, SIRAL1, SKIC3, SKP2, SLC11A2, SLC25A13, SLC26A2, SLC30A9, SLC35B4, SLC35G2, SLC38A2, SLIRP, SMAD2, SMAD9, SMARCA5, SMARCAD1, SMARCC1, SMARCD2, SMC4, SNRPB2, SNRPE, SNX14, SNX3, SNX4, SNX6, SON, SOS1, SOX11, SOX4, SPAG9, SPC25, SPCS1, SPG21, SPIN1, SPRY1, SPTBN1, SQLE, SRI, SRP72, SRP9, SRRM2, SRSF5, SRSF7, SSB, SSBP1, STAC, STAG2, STARD4, STAU1, STAU2, STK39, STMN1, STMN2, STRAP, STRN3, STRN4, STX10, STX6, STYX, SUB1, SUMO1, SUMO2, SUN1, SUPT16H, SYAP1, SYNPO2, SYT1, SYT4, TAB2, TACO1, TAF13, TAF1B, TANC2, TANK, TARS1, TAX1BP1, TBC1D19, TBC1D5, TBL1XR1, TBPL1, TBX3, TCEAL4, TCF12, TCF4, TCP1, TEFM, TENM3, TENT4B, TERF2IP, TEX10, TFAP2B, TFB1M, TFDP2, TFG, TFPI2, TGS1, THADA, THOC2, THRAP3, THUMPD3, TIMM17A, TIMM21, TIMM44, TIMMDC1, TIPRL, TJP1, TM9SF4, TMBIM6, TMEM106C, TMEM123, TMEM165, TMEM167A, TMEM181, TMEM229A, TMEM33, TMEM50A, TMEM69, TMPO, TMSB10, TNPO3, TOB1, TOM1L1, TOMM70, TOP2A, TOR1AIP2, TP53BP1, TPD52, TPM4, TPP2, TPR, TPST1, TRA2B, TRAPPC13, TRAPPC6B, TRDMT1, TRIM13, TRIM24, TRIM33, TRIM36, TRIP12, TRMT1L, TRPC4AP, TSEN15, TSG101, TSLIG2, TSNAX, TSPYL5, TTC1, TTC8, TTL, TTLL5, TUBA1A, TUBB, TUFM, TULP3, TUSC3, TUT4, TXN, TXNL1, UBA1, UBA2, UBA5, UBA6, UBC, UBE2B, UBE2D2, UBE2D3, UBE2E2, UBE2E3, UBE2G1, UBE2H, UBE2I, UBE2K, UBE2M, UBE2N, UBE2T, UBE2V2, UBE3A, UBL7, UBLCP1, UBQLN1, UBQLN2, UBR4, UBXN2A, UBXN4, UCHL1, UCHL3, UCHL5, UFD1, UFL1, UGDH, UGP2, UMPS, UNC119, UNC5B, UNG, UNK, UQCRB, UQCRFS1, UQCRQ, USO1, USP14, USP15, USP32, USP7, USP9X, UTP18, VAPB, VCAN, VCL, VCP, VDAC3, VGF, VIM, VKORC1L1, VPS26A, VPS29, VPS35, VPS4B, WAC, WASF1, WASHC4, WASHC5, WASL, WBP4, WDR11, WDR12, WDR26, WDR35, WDR43, WDR48, WDR77, WTAP, XPOT, XPR1, XRCC5, XRCC6, XRN2, YBX1, YIPF4, YIPF5, YME1L1, YTHDF2, YWHAB, YWHAE, YWHAG, YWHAQ, YWHAZ, ZBTB10, ZBTB33, ZBTB5, ZC3H11A, ZC3H15, ZC3H7A, ZC3HAV1, ZC3HAV1L, ZC3HC1, ZCCHC17, ZDHHC17, ZFAND6, ZFYVE16, ZMYM1, ZMYM2, ZNF121, ZNF207, ZNF480, ZNF528, ZNF562, ZNF639, ZNF669, ZNF711, ZNF786, ZPR1, ZRANB2, ZYG11B

Column: supp_29.5.501_Supp_TableS2.xlsx-Table_S2B-Unnamed_1
Caption: Supplemental Material
Genes (1006): AARS1, ABCA8, ABCB7, ABCD3, ABCE1, ABHD14B, ABHD17C, ACAT1, ACO2, ACSL3, ACTB, ACTG1, ACTR2, ACTR3, ADAM15, ADAR, ADNP, ADO, AHNAK, AHR, AIMP2, AKAP1, AKT1, ANAPC7, ANP32A, ANP32B, ANP32E, ANXA1, ANXA2, ANXA5, AP1B1, AP1G1, AP1S1, AP2B1, AP2M1, AP2S1, APEX1, APH1A, APP, AQP3, AQR, ARCN1, ARF1, ARF3, ARF4, ARF5, ARFIP1, ARL6IP1, ARPC2, ARPC4, ARPC5L, ASAH1, ASPH, ASS1, ATF4, ATG9A, ATL2, ATOX1, ATP1A1, ATP1B1, ATP1B3, ATP2A2, ATP2B1, ATP5F1B, ATP5F1C, ATP5F1E, ATP5MC1, ATP5MC2, ATP5MC3, ATP5MF, ATP5MG, ATP5MK, ATP5PB, ATP6AP1, ATP6AP2, ATP6V0B, ATP6V1E1, ATP6V1H, ATP9A, AURKA, B2M, B4GALT1, BAIAP2L1, BAX, BAZ2A, BCL10, BCL2L13, BCLAF1, BDKRB2, BEX3, BFAR, BLM, BOLA1, BORA, BSG, BST2, BTF3, BUB1, BUB1B, BYSL, C1QBP, C4BPB, C5orf15, C6orf62, CACNA1H, CALM1, CALM2, CALR, CALU, CAMTA1, CANX, CAPZA1, CARS1, CAV1, CBX3, CCDC47, CCDC51, CCNB1, CCNE1, CCNI, CCT5, CCT6A, CCT7, CCT8, CD46, CD55, CD58, CD9, CDC123, CDC42, CDC50A, CDCA5, CDK1, CDK10, CDK2AP1, CDK4, CDKAL1, CDKN1C, CDKN2A, CENPF, CENPQ, CEP57, CGA, CHAF1A, CHCHD10, CHMP1B, CHMP4B, CHSY1, CIB1, CISD1, CKAP5, CKB, CKS2, CLIC1, CLNS1A, CLPTM1, CLTA, CLTC, CMBL, CMC2, CMIP, CNIH1, CNIH4, CNOT8, CNOT9, COA1, COL5A1, COL5A2, COMMD6, COPA, COPB2, COPG1, COPS3, COPS9, CORO1C, COTL1, COX4I1, COX5A, COX5B, COX7A2, COX7B, COX7C, COX8A, COXFA4, CPS1, CREB3L2, CRYZ, CSDE1, CSE1L, CSNK2A2, CSNK2B, CSTF3, CTC1, CTNNA1, CTNNB1, CUL2, CUL4A, CXCL14, CYB5B, CYC1, CYRIB, DAD1, DAZAP2, DBI, DBT, DCAF13, DDIT4, DDT, DDX1, DDX21, DDX5, DDX52, DEPDC1, DHX15, DIAPH1, DIP2B, DLAT, DLGAP5, DNAJA2, DNAJB11, DNAJC15, DPM1, DPM3, DPY30, DPYSL2, DR1, DRAM1, DSP, DSTN, DTL, DUS2, DUSP3, DYNC1H1, DYNLL1, DYNLT1, EBP, ECH1, ECI2, EED, EEF1A1, EEF2, EFHD2, EIF1, EIF2A, EIF2S3B, EIF3A, EIF3B, EIF3E, EIF3F, EIF3H, EIF3I, EIF4A1, EIF4A2, EIF4A3, EIF4B, EIF4EBP1, EIF4G1, EIF4G2, EIF4H, EIF5A, EIF5AL1, ELAVL1, ELK1, ELOVL5, ELOVL6, EMC3, EMC4, EMC6, EMP2, ENO1, EPPK1, EPRS1, ERBB2, ERGIC2, ESYT2, ETF1, ETFA, FAM13B, FANCL, FAR1, FASN, FASTKD4, FASTKD5, FBXL3, FBXO7, FDPS, FH, FLNA, FLYWCH2, FNDC3A, FTO, FUCA2, FURIN, G3BP1, G3BP2, GABARAP, GABARAPL1, GAPDH, GART, GATAD2A, GDA, GDI1, GDI2, GFPT1, GGCX, GGPS1, GHITM, GLB1, GLG1, GLO1, GLRX2, GLRX3, GLS, GLT8D1, GNA12, GNAS, GNL2, GNL3, GNPAT, GNPDA1, GNS, GOLIM4, GOLPH3, GOT1, GOT2, GPI, GPX1, GPX8, GSPT1, GSTM3, GSTO1, GTF2B, GTF2E2, GTF2F2, GTF2H5, GTPBP4, GTSE1, H1-2, H1-4, H1-5, H2AC13, H2AC16, H2AC17, H2AC6, H2AC8, H2AZ1, H2BC5, H2BC9, H3-3B, H3C1, H3C2, H3C4, H3C8, H4C11, H4C3, H4C8, HADHA, HADHB, HAT1, HBEGF, HDAC2, HDGF, HDHD5, HDLBP, HEATR1, HENMT1, HERC4, HINT1, HLTF, HM13, HMGCR, HNRNPA1, HNRNPA2B1, HNRNPAB, HNRNPC, HNRNPDL, HNRNPH1, HNRNPL, HNRNPU, HNRNPUL2, HOXC10, HPCAL1, HPD, HSP90AA1, HSP90AB1, HSP90B1, HSPA4, HSPA5, HSPA8, HSPA9, HSPBP1, HSPD1, HSPE1, IARS1, IARS2, ID3, IFI30, IFITM3, IFT25, ILF3, IMPA1, IMPDH2, INTS7, IP6K2, IPO11, IPO7, IPO9, IQGAP1, ISCU, ITGB1, ITGB5, ITM2B, ITPR1, JAK1, JMJD6, JPT1, JUNB, KCNJ3, KDELR1, KDELR2, KIF20A, KIF5B, KITLG, KPNA2, KPNA4, KPNB1, KRAS, KRT10, KRTCAP2, L1CAM, LAMP2, LAMTOR5, LAPTM4A, LARP1, LARP4B, LDHA, LDHB, LEPROTL1, LGALS1, LGALS3, LGR4, LIFR, LIMCH1, LIN54, LITAF, LMAN1, LMNA, LMO4, LMTK2, LPCAT1, LPP, LRPPRC, LRRC58, LRRC59, LRRC69, LRRC8A, LRRC8D, LSM2, LSM5, LTAP1, LUC7L3, M6PR, MACROH2A1, MAGED2, MAP4, MAPRE1, MARCKS, MATR3, MAZ, MBD4, MCL1, MCM4, MCMBP, MDH1, MDM2, ME2, METAP1, METAP2, METTL16, MGA, MGST3, MICOS10, MICU1, MIER1, MIF, MIGA1, MKLN1, MKNK2, MMUT, MOCOS, MORF4L1, MORF4L2, MPC2, MPDU1, MPZL2, MRPL17, MRPL19, MRPL22, MRPL36, MRPL42, MRPL44, MRPL47, MRPL51, MRPS15, MRPS21, MRPS24, MRPS27, MRPS35, MRPS7, MSH2, MSH6, MSMO1, MTA2, MTAP, MTHFD1, MTMR2, MYC, MYH10, MYH9, MYL12A, MYL12B, MZT1, NAA10, NACA, NAP1L1, NAP1L4, NAV2, NCAPD2, NCAPD3, NCBP1, NCEH1, NCOA4, NDC1, NDFIP1, NDUFA1, NDUFA12, NDUFA7, NDUFAB1, NDUFAF4, NDUFB1, NDUFB3, NDUFB6, NDUFB9, NDUFC1, NDUFS2, NDUFS5, NDUFV3, NFATC3, NFIA, NFKB2, NFKBIA, NHERF1, NIPA2, NIPBL, NIPSNAP1, NNT, NOTCH2, NPEPPS, NPM1, NPTN, NQO1, NQO2, NSUN2, NT5DC1, NUCLEOLIN, NUDT21, NUMB, NUP155, NUP188, NUP205, NUP210, NUP214, NUP35, OAF, OASL, OCIAD1, OGDH, OGT, OLR1, ORC6, OSBP, OSGEPL1, OST4, OSTC, P3H1, PABIR2, PABPC1, PABPC3, PABPC4, PAGE1, PAIP2, PALLD, PARK7, PARP1, PCBP1, PCBP2, PCID2, PCLAF, PCOLCE2, PCSK9, PDCD2L, PDCD4, PDCD6, PDCD6IP, PDHA1, PDIA3, PDIA6, PDLIM1, PEBP1, PET100, PFDN5, PFN1, PGK1, PHB1, PHB2, PHIP, PHTF2, PICALM, PIGC, PIGS, PIH1D1, PKN2, PLK2, PLP2, PLRG1, PLS3, PLXNB3, PMPCA, PMPCB, PNPT1, PNRC1, PODXL, POFUT1, POLR1A, POLR1E, POLR2H, PON2, POR, PPIA, PPIB, PPP1CA, PPP1CB, PPP1R15B, PPP1R18, PPP2CA, PRDX1, PRDX2, PRDX3, PRDX4, PRDX6, PRELID3B, PRKDC, PRPF4, PRPS1, PRRC2C, PRSS23, PSAP, PSIP1, PSMA3, PSMA5, PSMA7, PSMB2, PSMB3, PSMB4, PSMB7, PSMC2, PSMC4, PSME1, PTCD3, PTGFRN, PTGR1, PTP4A1, PTP4A2, PTPRF, PTPRJ, PTPRS, PTTG1, RAB14, RAB1A, RAB3GAP2, RAB5A, RAB8A, RAB9A, RABEP1, RABGGTB, RACK1, RAD1, RAD21, RAN, RANBP1, RANBP9, RAP2B, RASAL2, RBBP7, RBFOX2, RBM3, RCOR1, RER1, RFC5, RGS2, RHOA, RIMOC1, RINT1, RLIM, RMND5A, RNF145, RNF41, RPA1, RPA3, RPL10, RPL10A, RPL11, RPL14, RPL18, RPL19, RPL22L1, RPL23, RPL24, RPL26, RPL27A, RPL30, RPL31, RPL32, RPL34, RPL35, RPL35A, RPL37, RPL37A, RPL38, RPL4, RPL5, RPL6, RPL7A, RPL8, RPLP0, RPLP1, RPN1, RPN2, RPP25, RPP30, RPRD2, RPS10, RPS11, RPS12, RPS13, RPS16, RPS18, RPS19, RPS21, RPS23, RPS24, RPS25, RPS27A, RPS27L, RPS3, RPS4X, RPS6, RPS7, RPS8, RPS9, RPSA, RRM1, RRM2, RRP8, RTCA, RTCB, RTN4, RTRAF, S100A11, S100A13, S100A4, S100A6, SANBR, SAP18, SAR1A, SARAF, SCD, SDCBP, SDHC, SEC11A, SEC11C, SEC13, SEC14L1, SEC24B, SEC31A, SEC61A1, SEC61B, SEC61G, SELENOI, SERBP1, SERINC1, SERP1, SERPINB1, SERPINB6, SERPINH1, SET, SF3B3, SF3B4, SFPQ, SFT2D1, SGK1, SH3GLB1, SHMT2, SHQ1, SIGMAR1, SIN3A, SKA3, SKP1, SLC11A2, SLC16A6, SLC19A1, SLC19A2, SLC20A1, SLC23A2, SLC25A3, SLC25A37, SLC25A5, SLC30A6, SLC32A1, SLC37A3, SLC38A2, SLC39A10, SLC39A6, SLC3A2, SLC43A3, SLC48A1, SLC4A2, SLC50A1, SLC71A1, SLC71A2, SLC7A5, SLITRK4, SLU7, SMARCC1, SMARCD2, SMC1A, SMPD4, SNAI2, SND1, SNX12, SNX3, SOCS6, SOD1, SOD2, SPCS1, SPG21, SPG7, SPTAN1, SPTBN1, SQLE, SRD5A1, SRGN, SRP14, SRP68, SRPRB, SRRM2, SRSF3, SRSF9, SS18L2, SSBP1, SSR1, SSR4, SSRP1, SSX2IP, STARD7, STEAP4, STIP1, STMN1, STOM, STT3A, STT3B, STYX, SUB1, SUMO1, SUN1, SYNCRIP, SYNGR2, TAB2, TAF9, TALDO1, TARS1, TAX1BP3, TBL1X, TCF3, TCP1, TECR, TENT2, TENT5C, TFG, THUMPD3, TIMM17A, TIMM23, TIMM44, TIMMDC1, TIMP2, TK1, TKT, TLE5, TM4SF1, TM9SF2, TMBIM6, TMED10, TMED5, TMED9, TMEM106C, TMEM120B, TMEM205, TMEM214, TMEM245, TMEM256, TMEM39B, TMEM59, TMEM60, TMEM70, TMPO, TMSB10, TMT1A, TMX1, TNFAIP1, TNFRSF10A, TNPO1, TOB1, TOMM20, TOMM70, TOR1AIP2, TOR1B, TPM1, TPX2, TRA2B, TRAPPC11, TRAPPC3, TRIM2, TRIM25, TROAP, TSFM, TTK, TUBA1B, TUBB, TUT4, TVP23B, TXN, TXNIP, TXNL1, TXNL4A, U2SURP, UAP1, UBA1, UBA52, UBE2A, UBE2B, UBE2C, UBE2G1, UBE2I, UBE2M, UBR5, UCHL5, UCP2, UFD1, UFL1, UGCG, UGP2, UPB1, UQCC5, UQCRFS1, UQCRH, UQCRQ, USP10, USP14, UTP18, UXT, VCL, VCP, VDAC3, VMA21, VPS26A, VPS35, WAC, WDR48, WDR77, WNK1, WWTR1, XBP1, XPOT, XRCC6, XRN2, YARS1, YARS2, YIF1A, YIPF4, YIPF6, YWHAB, YWHAE, YWHAQ, YWHAZ, ZBTB11, ZBTB33, ZC3H14, ZC3HAV1, ZFHX3, ZMYND8, ZNF302, ZNF451, ZNF639, ZNF7, ZNF787, ZWINT
